Paper: PMC1868932
Source: Rummagene, which extracts columns of genes from supplementary tables. Genes are given as human symbols even where the study used another organism, and not in the table's order.

Column: gb-2007-8-3-r43-S8.xls-Sheet1-Unnamed_4
Caption: and intronic non-coding RNAs up-regulated upon alpha-amanitin treatment are also shown. Additional data file **8**  Additional data file 8Tissue signatures of 431 antisense PIN RNAs  Click here for file
Genes (393): A2M A2ML1 ABCB4 ABCC3 ABCF3 ABCG8 ABLIM1 ACAP1 ACMSD ACP3 ACSS2 ADAM22 ADAM23 ADCK2 ADCY3 ADD1 ADH6 AFAP1L2 AFTPH AGPAT4 AHCYL1 AHI1 AHSG AKAP9 ALB AMBP AMN ANKDD1A ANKRD13A ANKRD17 ANKS3 AP3B2 APC APOB ARHGAP26 ARHGEF12 ARRDC3 ATIC ATOH8 ATP1A1 ATP5F1A ATP5F1B ATP6V0A1 ATP8B1 ATXN1 AUTS2 BBS4 BCAM BECN1 BLTP2 BRMS1 BTAF1 C22orf23 C3 CACNA2D4 CADM3 CALM3 CAP2 CAPRIN1 CCDC136 CCNDBP1 CCNL1 CCSAP CCT7 CD44 CD74 CD9 CDK5RAP2 CDKN1A CELA2A CEP192 CFH CGNL1 CHD7 CHERP CHRDL2 CINP CIZ1 CKB CLCN5 CLDN10 CLIP1 CLYBL CNIH4 CNOT12 COA1 COMMD6 COPS7A COQ6 CORO2B COX20 CPAP CPT1C CRMP1 CTPS2 CYB5R2 DAG1 DBT DCAF6 DDX27 DDX41 DELE1 DGKG DGUOK DLG3 DMAP1 DNAJC11 DOCK6 DROSHA DTWD1 DZIP1 EARS2 ECHDC2 ECHS1 EED ELF3 EP300 EPB41L2 EPB41L4A EPB41L5 EPC1 EPCAM ERBB3 ETV6 EXOC3 EXOG EYA3 EZH2 FAM114A1 FAM117A FAM181A FAM221A FBXL18 FBXO34 FGB FGG FHIP2B FLII FMR1 FN1 FNBP1 FRMD4A FXR2 FXYD3 GATAD1 GBA2 GC GCLC GGH GHRL GLYR1 GNL2 GPAT4 GPX3 HDAC2 HDAC3 HDAC6 HDAC7 HNRNPAB HOOK2 IFI35 IFT27 IL16 IMPA2 INTS11 INTS6L INTS8 IP6K2 IQGAP1 IRF1 ITGA7 ITGAE ITGAM ITGAX ITGB8 ITIH2 ITSN2 IVD IVNS1ABP JAG1 JAKMIP2 JAM2 KANK3 KAT5 KDM3B KLHDC2 KPNA1 KRTCAP3 LAMB1 LAMB2 LAMP2 LDHB LGALS8 LGMN LMBR1L LMBRD1 LMOD1 LPIN2 LRRC41 MAD2L2 MALSU1 MAPKAP1 MBD1 MDN1 MED13L MED23 MGAT1 MIB2 MICAL3 MIEN1 MLPH MORF4L2 MORN1 MOV10 MSN MTA2 MTDH MTIF3 MTMR4 MTTP MYBPC1 MYO1F NAE1 NDUFB2 NEB NECAP2 NELFE NEMF NF1 NIPBL NISCH NKG7 NME9 NMRAL1 NOP53 NPRL3 NPY NUMA1 NUMB OAZ3 OBSCN OFD1 OPTN OSMR OXA1L P4HA1 PALS1 PARP8 PAX8 PDE4DIP PDHB PDIA6 PFDN5 PHC2 PHF12 PHYKPL PIH1D1 PIWIL1 PLAAT4 PLCE1 PLCG1 PLD2 PLEKHH1 PNLDC1 PNN POLDIP3 POLL POLR2A PPP4C PREPL PRKCZ PRKDC PRPF8 PRPS2 PRR14 PRR4 PRXL2A PSMA5 PTBP2 PTK2 PTPN1 PTPN2 PXK RARRES2 RARS2 RASA3 RBM8A RCAN1 REPIN1 REV3L RHBDF1 RIPK4 RNF213 RNPEP RPA3 RSAD1 RSF1 RTN4 RUNX1T1 RYR2 S100A4 S100A8 SCAF4 SDCCAG8 SERPINF1 SH2D2A SHKBP1 SIMC1 SIPA1L2 SIRAL1 SLC11A2 SLC25A3 SLC25A35 SLC29A2 SLC66A3 SLC6A15 SLC7A8 SLTM SMARCB1 SMURF1 SNAPC3 SNRPB SNX9 SPAG9 SPDL1 SPEN SPTB SPTBN1 SRCAP SRPX2 STARD10 STAT2 STAU2 STK38 SUCLG1 TACC2 TASP1 TBC1D17 TCERG1 TCHP TCOF1 TDRD3 TELO2 THYN1 TJP1 TMCO6 TMEM234 TMEM59 TNS1 TOM1 TOMM5 TP53I3 TPM1 TPM2 TRAIP TRAK2 TRIM10 TRIM63 TRIO TRIP10 TRIT1 TRMT2B TRMT44 TSEN54 TSLIG1 TSNARE1 UBA3 UBE2B UBN1 UBR4 UNC13D UQCRC2 USP11 USP49 UTRN VIM VLDLR VPS13D VPS50 VTN VWF YKT6 ZBTB21 ZCCHC17 ZCCHC7 ZMYM2 ZMYND8 ZNF44 ZNF518A ZNF577 ZNF638 ZNF76 ZRANB2

Column: gb-2007-8-3-r43-S9.xls-Sheet1-Unnamed_4
Caption: file 8 lists the tissue signatures of 431 antisense PIN RNAs. Additional data file **9**  Additional data file 9Tissue signatures of 419 antisense TIN RNAs  Click here for file
Genes (371): ABAT ABHD3 ABHD8 ABL1 ABLIM1 ACER3 ACKR3 ACOT9 ADAM23 ADAMTS17 ADGRL3 AFF1 AGAP1 AGAP3 AGPAT4 AK8 AKAP13 ALG5 ALOX5AP AMFR ANTXR2 ARHGAP24 ARHGAP26 ARHGEF10 ARHGEF10L ARHGEF3 ARID3B ARMC6 ASAP1 ASB16 ATF7 ATG7 ATOSA ATP2C1 ATPAF1 AUTS2 AVL9 BABAM2 BACH2 BBX BCAP31 BDH1 BIN3 BLVRB BMF BNC2 BNIP3 BRD4 C12orf60 C19orf12 C3 CA5B CABCOCO1 CABYR CACNA1D CADPS2 CAPN7 CAPZB CASP10 CASP8 CCDC14 CCM2 CCND2 CCNF CCNY CCR7 CCT2 CD101 CDC42BPA CDC73 CDK13 CDK14 CDK5RAP2 CDKN1B CEMIP CEP192 CFAP299 CIITA CIZ1 CMTM1 CNTLN COL4A2 COL5A1 COMT COP1 COPS3 CORO6 COX16 CPEB4 CPNE7 CRHR2 CRMP1 CSGALNACT1 CSNK1D CTBP2 CTNNA3 CYB5R1 DAB2IP DAPK1 DHRS7 DIAPH2 DLG2 DLG5 DOCK4 DSCAML1 DTWD1 DYRK1A E2F2 EDEM1 EFCAB13 EGFR ELL ELMO1 ELMO2 ELP3 EMP1 EPAS1 EPC1 EPN2 ERC2 ERCC1 ERO1A ETV6 EZR FAM107B FANCA FBLN1 FBXO11 FCAR FHIP1B FMNL2 FNDC3B FOXN3 FRAS1 FREM1 FSTL3 FYN GALNS GALNT2 GDE1 GLI2 GNAI2 GNAS GPR39 GRAMD2B GRB10 GRK5 GTF2H1 GTF2IRD1 GUCD1 HBP1 HDAC4 HDAC8 HDLBP HIBCH HIP1 HM13 HOOK3 HTT HYDIN ICAM1 IFNAR2 IFT74 IGSF21 IKZF3 INPP5F INVS ITGA3 ITGA6 ITGA9 ITIH6 ITPR1 IWS1 JAKMIP1 JAZF1 JMJD1C KCNIP1 KCNQ1 KIAA1217 KIF6 KLF3 KLHL3 KPNA3 LACTB LARP4B LEPROTL1 LPP LRP11 LRP2BP LRP8 LRRC75A LY96 LYN MAD1L1 MAML1 MAN1A2 MAN2A1 MAP3K4 MAP3K9 MAPK14 MAPKAP1 MDM4 MED13L MED26 MED27 MEF2C MEF2D MGLL MKRN1 MLH1 MLPH MOCOS MRTFA MSI2 MSX1 MTHFD1L MTREX MVP MYH9 MYO1B MYO1D NAB1 NARS2 NAV1 NCOA2 NCOR2 NDST1 NECTIN1 NELFE NEU3 NIBAN2 NMI NMNAT3 NOCT NPTN NRROS NRXN1 OSBPL1A OTUD5 PAG1 PALLD PARD3 PATZ1 PAX8 PCBP4 PCMTD1 PCNX2 PCSK6 PECAM1 PHC3 PHTF1 PIK3C2B PITPNM3 PLPP3 PLXDC2 PLXNC1 POLE3 PPARD PPFIA1 PPFIBP1 PPP1R13B PPP1R14C PPP1R7 PPP3CA PPP4R3B PRKAG2 PRRX1 PTCH1 PTPN21 PTPN4 PTPRG PUM1 RAB10 RAB3GAP1 RAD51B RANBP10 RANBP17 RANBP2 RBKS RBPMS RCL1 REEP5 RGS6 RNASET2 RNF213 RPRD2 RSU1 RTF2 RUNX3 SAR1A SARNP SCTR SEC23IP SELP SERGEF SESN2 SGMS1 SH3PXD2A SLC30A4 SLC30A7 SLC35F3 SLC39A10 SLC44A5 SLC60A1 SMAD6 SMOX SMPDL3A SMYD3 SNAP23 SNX20 SPATA9 SPATS2L SPDEF SPEN SPTLC1 SPTY2D1 SRC ST3GAL3 ST3GAL5 ST6GALNAC6 STAMBPL1 STAU2 SUZ12 SYN2 SYN3 SYTL2 TBC1D2B TBCD TBXAS1 TDRP TEAD1 TENT4A TG THOP1 THSD4 TLN2 TMEM116 TMEM164 TMEM26 TNRC6A TNS3 TRIO TRPM2 TSEN2 TSHZ2 TSLIG1 TSPAN9 TSPEAR TTC39B TTLL11 UBE2H UCK2 UROS USP32 VDAC1 VPS13D WASF2 YPEL5 ZBTB46 ZDHHC8 ZFHX3 ZMIZ1 ZMYND19 ZNF276 ZNF444 ZNF514 ZNF521 ZNF560 ZNF638 ZRANB1 ZYX

Column: gb-2007-8-3-r43-S5.xls-Sheet1-Unnamed_3
Caption: significantly enriched GO categories for each of the three tissues studied. Additional data file **5**  Additional data file 5probes representing antisense TIN RNAs from 123 Gene IDs of genes related to 'Regulation of transcription'  Click here for file
Genes (121): ABL1 AFF3 ARHGEF10L ARID1B ATF7 BACH2 BBX BCL11B BNC2 CASZ1 CHD2 CHD9 CIITA CNOT4 CNOT6 EBF1 ELL ELL2 ENO1 EPAS1 ERN1 ETV6 EYA2 FMNL2 FOXK2 FOXN3 FOXO1 FOXP4 GLI2 GTF2IRD1 HBP1 HDAC4 HDAC8 HNF4A HOXB6 IKZF1 JARID2 JAZF1 JMJD1C KDM2A KDM2B KLF3 KMT2A KMT2C LMX1B MAML2 MAX MDM4 MED23 MED26 MED27 MEF2A MEF2D MRTFA MSX1 MTA1 MYEF2 NAB1 NCOR1 NCOR2 NELFE NFAT5 NFIA NOCT NPAS2 NPAS3 NR4A2 NSD2 PAX5 PAX8 PBX1 PBX3 PER1 PHF2 PHF20 PHTF1 POGK PPARD PRRX1 RERE RORA RSF1 RUNX3 SARNP SFSWAP SMAD3 SMAD6 SMARCA4 SND1 SP140 SP4 SPEN SPI1 SQSTM1 SUPT4H1 SUZ12 TBL1X TCEA3 TCF20 TEAD1 TFCP2 TLE4 TSHZ2 TULP4 VPS72 YEATS2 ZBTB16 ZBTB46 ZBTB7A ZEB2 ZFAT ZFPM2 ZMIZ1 ZMYND11 ZNF444 ZNF483 ZNF514 ZNF560 ZNF565 ZNF577 ZNF75A

Column: gb-2007-8-3-r43-S7.xls-INTRONIC-Unnamed_4
Caption: the most highly expressed protein-coding transcripts in three different human tissues. Additional data file **7**  Additional data file 7All exonic protein-coding and intronic non-coding RNAs up-regulated upon α-amanitin treatment are also shown  Click here for file
Genes (243): ABCC10 ACOT12 ACOXL ACSL6 ACTA2 ADAM17 ADAM22 AEBP1 AFF3 AHCYL1 AKAP9 AKNAD1 ALB AMBP ANK3 AP1G1 APEX2 ARNT ARSF ASPH ATP2C1 BAIAP2L2 BAZ1A BAZ2A BCAR3 BCKDHA BCL2L11 BCS1L BGN BICD1 BLVRB BMERB1 BNC2 CA1 CAMK1 CAMTA1 CCDC136 CCL2 CD55 CELA2A CELSR1 CHD2 CHERP CLU CNNM2 COG1 COL6A2 CORO6 CRAT CRIP1 CRMP1 CTDSPL CTNNA3 CYFIP2 CYTH3 DAPK1 DCN DEFB1 DENND1A DIDO1 DNAJB1 DNASE1 DRAP1 DSE DST EGF ELL2 ELMO1 EPAS1 EPB41L4A ERAP1 ERCC1 ETV5 EZH2 FBLN5 FBXL3 FGD3 FN1 FN3K FOXK2 FOXO3 FYN GALNT13 GDPD4 GLE1 GLIPR1 GLS GMDS GNA14 GNG2 GNPTAB GPR12 GPR135 GPR63 GSTT1 GTF2I HDAC4 HOXB6 HSD17B2 HSPG2 IGF1 IL33 IPCEF1 IRF1 IRF3 ITGA3 ITGAX ITGB4 ITPR2 ITSN2 KANK3 KDM6A KMT2C KPNB1 KRT13 LAMA1 LAMA4 LAMB3 LAMP2 LAYN LDLRAD4 LIPE LRBA LRMDA LRP8 LRRC41 MAFK MAML2 MAN1B1 MAPK10 MAST2 MAX MB MBD6 ME3 MGMT MLH1 MMP2 MPP1 MTF2 MXD1 MXD4 MYO1E MYO5A MYO5C MYOF NAGS NCOR2 NDUFAB1 NDUFB1 NELFE NIPAL3 NLK NOS3 NR4A2 OSBPL1A PADI4 PBX1 PCCA PCED1B PCSK6 PDCL PDE8A PI4KA PI4KB PIGU PIWIL1 PLA2G1B PLA2G2A PLEKHS1 PMM2 POLE PPFIA1 PRPSAP2 PRR14 PRSS21 PTK2 PTP4A1 PTP4A3 PXK PYGL QKI QSOX1 RAB34 RABGAP1L RAP1GAP RARRES1 RBPMS RERE RHOBTB1 RMI2 RNASET2 RPN2 RPS9 RPSA SATB1 SELP SEPTIN3 SEPTIN7 SERPINF1 SERPINI1 SGK1 SH2B3 SH3PXD2A SLC23A2 SLC39A10 SLTM SPATA9 SPIN1 STK11 STX8 SULF1 SUZ12 SYNPO2 TAGLN TANC2 TBC1D1 TBCD TBXAS1 TCEA3 TECR TG TIA1 TMCC3 TMTC1 TNC TNIK TPM2 TRIM29 TRIO TSC22D2 UBE3B UBR4 USP31 VILL VIM WWC2 YTHDF2 ZBTB7A ZC3H11A ZIC4 ZMIZ1 ZNF79

Column: gb-2007-8-3-r43-S12.xls-Sheet2-Unnamed_7
Caption: tissue signatures between antisense PIN RNAs and exons of protein-coding genes. Additional data file **12**  Additional data file 12Comparison of tissue signatures between TIN RNAs and exons of protein-coding genes  Click here for file
Genes (122): ABL1 ADK ALDH1A3 ANK3 ANKDD1A APOC1 ARHGEF3 ASB16 ASPH ATCAY BABAM2 BBX BCLAF3 BDH1 BNC2 BTAF1 C19orf12 C3 CCDC14 CCM2 CD55 CDC42BPA CDK14 CIZ1 CNTLN COG7 CPEB4 CTBP2 DAB2IP DIP2C DLG5 DRG2 E2F2 ECHDC2 EDEM1 EGFR EPAS1 ERCC1 ERO1A FAM20A FNDC3B FRMD4A GGT7 GLIPR1 GNAS GRK5 HDAC4 HNF1B ICA1 INVS IQSEC1 IWS1 JAZF1 JMJD1C KCNQ1 LARP4B MAN1A1 MAP3K4 MAPK14 MBNL2 MCTP2 MGST3 MKNK1 MLPH MOB3B MSRA NAB1 NEDD4L NELFE NIBAN2 NMNAT3 NPTN OGFR PAG1 PAX8 PAXBP1 PCM1 PCSK6 PDZRN3 PLEK2 PLPP1 PLPP3 POR PPP3CA PPP6R3 PRKCB PTP4A1 PTPN2 RANBP10 RAPGEF1 RBKS RBM6 RGS6 RIPOR2 SCRN1 SEMA3C SERGEF SH3YL1 SLC22A6 SLC30A7 SMG1 SOAT1 SPOCK1 SPTBN1 SYN3 SYNPO SYNPO2 TBXAS1 TCF7L2 TEAD1 TENT4A TFCP2L1 TG TM9SF3 TRAPPC9 TSPAN5 TTC7A WFDC2 WWC2 YAF2 ZNF444 ZNF514

Column: gb-2007-8-3-r43-S11.xls-Sheet1-Unnamed_10
Caption: file 10 lists the tissue signatures of 567 sense TIN RNAs. Additional data file **11**  Additional data file 11Comparison of tissue signatures between antisense PIN RNAs and exons of protein-coding genes  Click here for file
Genes (54): A2M ABCC3 ACP3 ADCK2 AHI1 ALB AMBP AMN APOB ARHGEF12 BCAM C3 CD44 CFH CKB CLDN10 CLYBL DNAJC11 DZIP1 EPCAM FGB FGG FN1 GC GCLC GPX3 IMPA2 INTS8 ITIH2 KRTCAP3 LAMB1 LDHB LGMN LMBRD1 LPIN2 MGAT1 MTTP NELFE NMRAL1 NPY RARRES2 RNF213 RTN4 SERPINF1 STARD10 STAU2 SUCLG1 TP53I3 TPM2 TRAIP TRIM10 VTN ZCCHC17 ZNF577

Column: gb-2007-8-3-r43-S10.xls-Sheet1-Unnamed_4
Caption: file 9 lists the tissue signatures of 419 antisense TIN RNAs. Additional data file **10**  Additional data file 10Tissue signatures of 567 sense TIN RNAs  Click here for file
Genes (494): ABCG1 ABL1 ABR ACACA ACOT8 ACOT9 ACP3 ACSS2 ADAM12 ADAMTS14 ADAMTS2 ADGRA1 ADGRF5 ADGRL1 ADGRV1 ADI1 ADK ADNP AFF1 AFF3 AGO4 AKAP12 ALDH1A3 AMFR ANK3 ANKDD1A ANO1 ANTXR1 AOPEP AP1G1 APOC1 APPL2 ARAP1 ARB2A ARHGAP26 ARHGEF3 ARID1B ARIH2 ARL15 ARMC3 ASAP1 ASB16 ASPH ATCAY ATG5 ATG7 ATP2B4 ATPAF1 ATXN1 AVL9 B3GAT3 B4GALNT4 BACH2 BCL2 BCL2L11 BCLAF3 BICD1 BIN3 BLCAP BMP1 BTAF1 BTNL9 C19orf12 C9orf85 CABP1 CAMK2D CAMK2G CAMTA1 CAPZA2 CAPZB CBLB CBX2 CCDC14 CCND2 CCS CD46 CD55 CD99L2 CDH1 CDH22 CDH23 CDH3 CEP126 CEP57 CHD2 CHST11 CIZ1 CKAP5 CLASP1 CLIC4 CLIP3 CLTCL1 CMSS1 CNOT4 CNTNAP2 COG3 COG5 COG7 COL12A1 COL21A1 COLGALT1 COMT COX6C CPSF1 CREB3L2 CRK CROT CSNK1G1 CSPP1 CTBP2 CTBS CTDSPL CTTN CYB5B CYYR1 DAPK1 DENND3 DGKZ DHRS12 DIP2B DIP2C DLG5 DMXL1 DNM2 DOCK8 DRG2 DYRK1A E2F2 ECHDC2 EDIL3 ELL2 ELMO1 ENPP2 ENTPD1 EPB41L4B EPB42 EPN2 EPS15L1 ESPN ESRRB ETV6 EVA1C EXOC4 FAM107B FAM120A FAM120B FAM135A FAM20A FAM234A FANCA FBLN1 FGD4 FIG4 FOXJ3 FOXK2 FOXN3 FOXP1 FOXP4 FRMD4A FXYD6 FYN GABRP GALNS GBE1 GBF1 GCFC2 GGT7 GIT1 GLIPR1 GMDS GMEB2 GNB1 GPATCH8 GPC3 GSE1 GSTCD GTF2IRD1 GTF3C1 HMGA2 HNF1B HNF4A HNRNPM HS3ST1 HSPG2 ICA1 IFNAR2 IFT122 IGF1R ILKAP INPP5E INSR INTS6 IQSEC1 ITGA3 ITPR1 JMJD1C KANSL1 KATNIP KCNIP1 KCNQ1 KCTD13 KDM2A KIAA0586 KIAA1217 KIF3A KIRREL3 KLHL3 KMT2A KPNA6 LAMA1 LAP3 LARP4 LARP4B LBH LDLRAD3 LMBRD1 LMOD1 LNPEP LRCH1 LRFN5 LRP1B LRRC23 LRRC28 LYPD1 MACF1 MACIR MACROD2 MACROH2A2 MAML2 MAN1A1 MAP2K5 MAPK14 MARK2 MATR3 MBD3 MBNL1 MBNL2 MCTP2 ME3 MED13L MED15 MED27 MEMO1 MEST METTL6 MGST3 MKLN1 MKNK1 MLLT10 MLLT3 MLPH MNAT1 MOB3B MON2 MOSMO MPHOSPH8 MRTFA MSI2 MSRA MTHFSD MTUS1 MYLIP MYO10 MYO1D NAPEPLD NCOR2 NDUFA10 NDUFA12 NDUFAB1 NDUFAF6 NECTIN4 NEDD4L NEDD9 NEK6 NELFE NEO1 NEURL1 NF1 NFIA NFIX NIBAN2 NMT2 NOXRED1 NPHP4 NPLOC4 NRXN1 NSRP1 NUDT13 NUP54 OGFR OPA1 OPHN1 OR2L13 OSBPL5 OTUD5 PACS1 PALLD PANK1 PAPPA PARD3B PATJ PAX8 PAXBP1 PBLD PCCA PCED1B PCM1 PCMTD1 PCYOX1L PDE4D PDHA1 PDZRN3 PELI2 PEX14 PHF21A PIAS1 PIK3R4 PIP4K2C PITPNA PLCL2 PLEK2 PLPP1 POFUT2 POLH POR PPARD PPM1F PPP1R12B PPP1R16A PPP1R7 PPP3CA PPP6R3 PRDM5 PRKCA PRKCB PRPF19 PRPF3 PTBP2 PTP4A1 PTPN2 PTPRC PTPRD PTPRG PTPRM PXN RAB10 RANBP2 RANBP9 RAP1GDS1 RAP2C RAPGEF1 RASGRP2 RBFOX1 RBKS RBM26 RBM6 RCAN1 RCC2 RCN2 RIC8B RIN2 RIPOR2 RORA RPH3AL RSU1 RTF2 RTN3 RUNX1 SAFB2 SAMD4A SAMD4B SAP30L SCFD2 SCHIP1 SCRN1 SEC14L1 SELENOW SEMA3C SERPINH1 SGK1 SH2B3 SH3PXD2A SH3YL1 SIL1 SLC1A3 SLC22A6 SLC30A4 SLC39A11 SLC4A2 SLC6A6 SLCO3A1 SMG1 SMIM7 SMOX SMU1 SMURF1 SMYD3 SND1 SNIP1 SNX21 SOAT1 SPARC SPECC1 SPOCK1 SPTBN1 SPTLC3 SRC SRPK2 SRRM4 SSBP3 SSH1 ST13 ST3GAL4 ST3GAL5 STK39 STRIP2 STXBP5 SUPT4H1 SVIL SYN3 SYNPO SYNPO2 TACC3 TADA2A TBC1D22A TBC1D2B TBXAS1 TCEA3 TCF7L2 TECPR2 TENT4A TFCP2L1 TG THUMPD2 TIMP2 TJP1 TM9SF3 TMBIM6 TMEM164 TMEM229B TMEM87B TNFRSF14 TNS1 TRAPPC12 TRAPPC9 TRIM25 TRIM8 TRIO TRIP12 TRPM3 TSEN2 TSHZ2 TSNAX TSPAN5 TTC39B TTC7A TUBGCP3 TYK2 UBA3 UBR5 UCK2 UPF2 UQCC2 USH1C USP12 USP33 USP46 USP8 UVSSA VPS33B WDR1 WFDC2 WIPI2 WWC2 WWC3 WWOX XPO5 XPO6 YAF2 YPEL5 YTHDC1 YTHDF2 YWHAE ZBTB14 ZBTB16 ZBTB20 ZCCHC7 ZDHHC21 ZMIZ1 ZMYM4 ZNF276 ZNF514 ZNF540 ZNF721
